Source: Rummagene, which extracts columns of genes from supplementary tables. Genes are given as human symbols even where the study used another organism, and not in the table's order.

Genes (5): ACTA2, COL1A1, ELN, GAPDH, YWHAZ
Column: mmc1.docx-1-Gene

Paper: PMC12408406
